Paper: PMC12125693
Gene lists read by software from the paper's tables and supplementary files (Rummagene). Names were converted to human gene symbols, whatever the organism studied; row order is not kept.

Column: main.nxml-Table_2-Gene
Genes (12): CRP, DEFB4A, FOXP3, GAPDH, IL10, IL17A, IL22, IL6, KCNIP4, MPO, MUC2, SERPINA1
